Paper: PMC13503952
Source: Rummagene, which extracts columns of genes from supplementary tables. Genes are given as human symbols even where the study used another organism, and not in the table's order.

Column: v1.xml-Table_2-Class_label
Genes (6): C2, C3, C4A, C5, C6, C7

Column: v1.xml-Table_3-Class_label; v1.xml-Table_4-Class_label
Genes (7): C2, C3, C4A, C5, C6, C7, C9
